Paper: PMC7708150
Gene lists read by software from the paper's tables and supplementary files (Rummagene). Names were converted to human gene symbols, whatever the organism studied; row order is not kept.

Column: 12859_2020_3860_MOESM3_ESM.csv--gene_name
Caption: the initial table of variants we removed 6,460 mutations falling outside of gene bodies; 8,**3**  Additional file 3: Table S5. TCGA-LAML truth set
Genes (1193): ABCA10 ABCA4 ABCB11 ABCC11 ABCF1 ABCG4 ABL1 ACAN ACSM2A ACSS3 ACTA2 ACTL7A ACVR2B ADAM19 ADAMTS1 ADAMTS16 ADAMTS17 ADAMTS9 ADAMTSL1 ADCY10 ADCY3 ADCY5 ADGRA3 ADGRB1 ADGRF4 ADGRG4 ADGRG7 ADGRV1 ADNP ADSS2 AFDN AFF2 AFF4 AGBL1 AGBL2 AGXT2 AIFM1 AIFM2 AIRE AK8 AK9 AKAP13 AKR1C8 AKR7A2 ALDH16A1 ALDH1A3 ALG13 ALG6 ALMS1 ALOX5 ALPK3 AMER2 AMOT ANG ANK2 ANK3 ANKRD12 ANKRD13A ANKRD24 ANKRD26 ANKRD55 ANO3 AP1G2 AP1M1 AP3S2 APBA2 APOB AQP5 ARAP2 ARC ARF1 ARFGEF2 ARHGAP40 ARHGEF1 ARHGEF10L ARHGEF19 ARHGEF2 ARHGEF28 ARHGEF5 ARID1A ARL3 ARMC3 ASB15 ASIC1 ASPNAT ASTE1 ASXL1 ASXL3 ATG14 ATG16L1 ATOSA ATP10B ATP11B ATP11C ATP2B2 ATP2B3 ATP2C1 ATP6V1C1 ATRNL1 AURKC B4GALNT3 B4GALT3 BAAT BABAM1 BACH1 BAGE4 BAIAP2L1 BBS12 BBS7 BCAN BCAR3 BCLAF1 BCO1 BECN1 BICRAL BLZF1 BMP5 BMPER BMS1 BNC2 BOC BPIFB2 BRCC3 BRINP3 BRMS1 BRPF1 BRS3 BSN BTBD16 BTD BUB1 C2 C5 C9orf43 C9orf78 CACNA1B CACNA1E CACNA2D3 CACNA2D4 CACNG1 CACNG2 CACNG4 CADM2 CADM3 CADPS CALB2 CAMK4 CAMKMT CAMKV CAMSAP1 CAND1 CAPRIN2 CASP10 CBL CCBE1 CCDC186 CCDC24 CCDC32 CCDC33 CCDC60 CCL11 CCL16 CCL21 CD1B CD320 CD70 CD74 CDC42 CDH16 CDH23 CDH4 CDH7 CDK11A CDON CEBPA CEBPE CECR2 CELSR3 CENPF CENPN CEP290 CFAP20DC CFAP300 CFAP46 CFAP54 CFLAR CHD4 CHIT1 CHRNB2 CHST6 CIART CIC CILP2 CIMIP2A CKAP4 CLCN1 CLCN6 CLDN11 CLDN14 CLDN18 CLPX CMYA5 CNGA3 CNOT6L CNTLN CNTN5 CNTN6 CNTNAP4 CNTNAP5 COL11A2 COL12A1 COL16A1 COL19A1 COL25A1 COL27A1 COL2A1 COL5A3 COL7A1 CORIN COX10 CPNE3 CRB1 CRISPLD1 CRISPLD2 CROCC CSF3R CSH2 CSMD1 CSMD3 CSRNP1 CSRNP2 CTCF CTNNA2 CTNNA3 CTSG CUEDC1 CUL1 CUL9 CXorf58 CYBRD1 CYLC1 CYP26A1 CYP2F1 CYP4A22 CYP4F12 DAAM2 DAG1 DAGLA DAGLB DAXX DAZAP2 DBX2 DCAF1 DCAF6 DCAF8 DCDC1 DCHS2 DCLK1 DCSTAMP DCT DCTD DCTN1 DDHD1 DDR2 DDX1 DDX11 DDX23 DDX41 DESI1 DEUP1 DHTKD1 DHX32 DHX34 DIAPH2 DIO2 DIPK1A DIS3 DLC1 DLD DMD DMRT3 DNAH11 DNAH5 DNAH9 DNAI1 DNAJA3 DNAJC7 DNMT3A DNMT3B DOCK1 DOCK10 DOCK2 DOCK4 DOCK5 DOP1B DOT1L DPP3 DRD2 DSCAM DSCAML1 DSG2 DST DUOX1 DUOXA2 DUSP1 DUSP26 DUXA DYNC1H1 DYNC2H1 DYNLT2 DYRK4 DYSF E2F8 ECM2 EDC4 EDIL3 EED EFCAB6 EGFL8 EGFLAM EGFR EGLN2 EHD2 EHHADH ELAVL4 ELF1 ELF4 ELMOD1 ELOA2 ENC1 ENPEP EPAS1 EPB41L5 EPGN EPHA10 EPHA2 EPHA3 EPHA7 EPHA8 EPPK1 ESCO2 ESM1 ETF1 ETFRF1 ETV3 ETV6 EVA1A EWSR1 EXD1 EYA4 EZH2 EZR FAM171A1 FAM193A FAM47A FAM47B FANCC FANCM FASTKD3 FAT1 FAT3 FBN1 FBN2 FBXL7 FBXO30 FCGBP FCHSD1 FFAR1 FGL2 FILIP1 FKBP11 FKBP8 FLG FLRT1 FLRT2 FLT1 FLT3 FN1 FPR1 FREM2 FRMPD3 FRYL FZD1 G6PC1 GABRA4 GABRB1 GABRG2 GABRR1 GALNT17 GALNT18 GALNT7 GALNTL6 GANC GAS7 GATA2 GATAD2B GBP1 GBP4 GBP7 GCM2 GDF5 GDPD4 GDPD5 GEMIN4 GJA4 GJB3 GLIS3 GLRA1 GNA15 GNAI2 GNB1 GNPTAB GOLM2 GPATCH8 GPM6A GPR101 GPR183 GPR6 GPR78 GPR88 GPRC5B GPRC6A GPX2 GRB10 GREB1 GREM2 GRID1 GRIK2 GRIK3 GRIK4 GRK2 GRM3 GRWD1 GSTCD GSTK1 GTF3A GUCA2A GUCY2D GXYLT1 GYG2 GZMB H3-4 H3C4 HADH HAO1 HCFC1 HCLS1 HCN1 HDAC2 HDAC3 HDGF HEATR4 HECW1 HELZ HERC1 HERC2 HIVEP1 HIVEP2 HJURP HK1 HLA-B HLA-DRB1 HMCN1 HPS5 HSD17B1 HSD3B1 HSPA4 HSPG2 HTR5A HYAL4 IDH1 IDH2 IFT56 IGSF21 IGSF5 IGSF9B IKZF3 IKZF4 IL36R ILDR1 ILRUN IMMP2L IMPG2 INKA2 INPP4B INS-IGF2 INTS13 IPO7 IQCN ISLR ITGA10 ITGA8 ITGAX ITGB5 ITIH2 ITPR3 JAK2 JAK3 JMJD1C KALRN KANSL1 KANSL1L KAT2B KAT6B KATNAL2 KCNA1 KCNA3 KCNA4 KCNA5 KCNE3 KCNH2 KCNJ6 KCNK9 KCNQ2 KCNQ3 KCNT1 KCNT2 KCNU1 KDM1A KDM2B KDM3B KDM6A KDM8 KDR KHDRBS3 KIAA1217 KIAA1549L KIF1C KIT KLF15 KLHDC3 KLHDC7A KLHL12 KLHL2 KLHL29 KLHL4 KLHL5 KLK7 KLRK1 KMT2C KNL1 KRAS KRT13 KRT19 KRT2 KRT27 KRT37 KRT75 KRT77 KRT79 KRTAP10-8 KRTAP24-1 KRTAP4-2 LAMA3 LAMA5 LAMC1 LARS1 LAS1L LCE1B LDLRAD3 LEO1 LGTN LIAT1 LNX1 LPO LRCH3 LRFN3 LRIF1 LRIG3 LRIT1 LRP1B LRP5 LRRC15 LRRC4 LRRC40 LRRC43 LRRC58 LRRFIP1 LRRN2 LRRTM2 LRWD1 LTA4H LTBP3 LUZP2 MAEL MAGEL2 MAGI3 MAL MAP2 MAP6 MAP7D2 MAPK1 MAPK9 MAPKBP1 MAT1A MAU2 MBTPS1 MCHR2 MCM10 MDM2 MEA1 MECR MED12 MED14 MED21 MED24 MEFV MEGF11 MEGF8 MEPE METTL3 MEX3B MEX3C MFN1 MGAM MGAT4C MICAL2 MICALL1 MINPP1 MKX MMP25 MPDZ MPL MPND MRE11 MSH6 MSR1 MSRB1 MST1 MST1R MT-ATP6 MT-CO1 MT-CO2 MT-CO3 MT-CYB MT-ND1 MT-ND2 MT-ND4 MT-ND5 MTA2 MTCL1 MTCL3 MTMR8 MTUS1 MTUS2 MUC16 MUC17 MUC5B MXRA5 MYB MYBPH MYBPHL MYCL MYEOV MYF5 MYF6 MYH14 MYH15 MYH4 MYH6 MYLK MYO16 MYO1F MYO3A MYO5B MYOC MYOM3 N4BP1 NAA15 NAE1 NALCN NALF1 NANOS2 NAV1 NAV2 NBAS NCAPG NCCRP1 NCOA7 NCR1 NEB NEFH NELL1 NEMF NEURL4 NF1 NHLRC2 NID2 NIPSNAP1 NKRF NLRC4 NLRP8 NME9 NMNAT2 NMUR2 NOMO2 NONO NOTCH2 NPC1 NPM1 NPM2 NR2E1 NRAP NRAS NRF1 NRXN1 NRXN3 NTSR2 NUGGC NUP93 NWD2 NXF2B NYX OIT3 OLFML3 OPN5 OPRM1 OR11H12 OR13H1 OR1C1 OR1J2 OR2AG1 OR2M2 OR2M3 OR2T10 OR2Y1 OR3A2 OR4B1 OR4C15 OR4C6 OR4Q3 OR51A7 OR51S1 OR52D1 OR52E8 OR5AR1 OR5AS1 OR6B2 OR7D4 OR8B12 ORAI1 OXA1L P2RY2 PA2G4 PABPC3 PARP14 PARP2 PARP4 PAX3 PC PCDH1 PCDH11X PCDH15 PCDH19 PCDHA1 PCDHA13 PCDHA6 PCDHA8 PCDHB11 PCDHB12 PCDHB3 PCDHB6 PCDHB9 PCDHGA2 PCDHGA9 PCDHGC4 PCSK5 PDC PDCD2L PDE6A PDGFRA PDGFRB PDS5B PEAR1 PGM3 PHF6 PHIP PHLPP1 PI4KA PIK3CB PIP4P2 PKD1L2 PKD1L3 PKHD1 PKHD1L1 PKIB PKNOX1 PLA2G2D PLA2G4D PLCE1 PLCH2 PLEC PLEKHH1 PLIN1 PLPP1 PLPPR4 PLXNA4 PMPCB POC1A POLDIP3 POLE2 POSTN POU6F1 POU6F2 PPP1R3A PPP1R9A PPP4R3A PRAMEF11 PRAMEF2 PRDM16 PRDM9 PRELP PRF1 PRICKLE2 PRKCG PRKD1 PRP4K PRPF3 PRPF8 PRR13 PRR23E PRSS3 PRSS35 PRUNE2 PRX PSD3 PSG9 PSME4 PTCH1 PTPN11 PTPN14 PTPRD PTPRE PTPRJ PTPRN PTPRN2 PTPRT PUS1 QRICH2 R3HDM1 RAB11FIP1 RAB15 RAB17 RAB36 RAD21 RALGAPA2 RAP1B RAP1GDS1 RAPGEF2 RASSF7 RAVER2 RBBP4 RBFOX2 RBKS RBM41 RBM44 RBMS1 RBMX RCC2 REC114 RELN RERE RET RFC1 RFX3 RGL1 RGS8 RHBDF2 RIBC2 RIF1 RIMS1 RIN1 RIN2 RIPOR1 RIPPLY1 RIT1 RNASE9 RNF213 ROBO2 RP1 RP1L1 RPL27A RPL9 RPS3A RPS6KA6 RREB1 RSRC2 RTL9 RTN4RL1 RUBCNL RUFY1 RUNX1 RUNX1T1 RXFP1 RYR1 RYR3 SACS SALL1 SAP130 SBSPON SCAF8 SCAND3 SCARA3 SCARA5 SCEL SCIN SCML2 SCN1A SCN3A SCRIB SCTR SCUBE2 SCUBE3 SDK1 SDK2 SECISBP2L SEL1L2 SEMA3A SEMA6D SEMA7A SENP7 SEPTIN14 SERPINA12 SERPINA9 SERPINB12 SERPINB4 SETBP1 SF3B1 SFXN2 SH2B3 SH3BP4 SH3TC2 SHANK1 SHQ1 SHROOM2 SI SIDT2 SIGLEC1 SIMC1 SKOR1 SLAMF7 SLC12A1 SLC12A3 SLC13A1 SLC16A14 SLC17A3 SLC17A7 SLC18A1 SLC18A2 SLC1A1 SLC24A3 SLC24A4 SLC25A35 SLC26A3 SLC27A3 SLC2A9 SLC37A2 SLC38A12 SLC38A6 SLC39A5 SLC45A2 SLC4A3 SLC6A20 SLC7A13 SLC7A7 SLCO3A1 SLCO5A1 SLCO6A1 SLFNL1 SLITRK1 SLPI SLTM SMAD9 SMARCA2 SMARCC2 SMC1A SMC3 SMC5 SMCHD1 SMG1 SMOC2 SNCAIP SNRNP200 SORBS2 SORCS3 SOS1 SPAM1 SPATA21 SPDEF SPDYA SPEG SPEN SPHKAP SPRR4 SPTB SPTBN5 SPTLC2 SRPX SRRM1 SSC4D SSTR4 ST8SIA2 ST8SIA4 STAG2 STC2 STEAP1 STK32A STK36 STK39 STOX2 STRIP2 STRN STT3B STX3 SUDS3 SUGCT SULF1 SULT1B1 SUPT20H SUSD5 SUZ12 SV2A SYNE4 SYNGAP1 SYNGR4 SYNJ1 SYNPO2 SYPL2 SYT1 SYT15 SYT17 SYTL5 TACC2 TANC2 TAS1R1 TASOR2 TBC1D2 TBC1D32 TBC1D8B TBX18 TCAF1 TCEAL1 TCEAL3 TCEAL6 TCEANC TCERG1L TCL1A TDRD10 TEK TEKT4 TET1 TET2 TFDP3 TGFBI TGM5 THOC5 THRAP3 THRB TJAP1 TJP1 TJP3 TKTL1 TLCD3B TLE6 TM6SF1 TM9SF4 TMCO5A TMEM132C TMEM151B TMEM169 TMEM198 TMEM200A TMEM205 TMEM268 TMEM47 TMPRSS13 TMPRSS15 TMTC4 TNC TNNC2 TNR TNRC18 TONSL TOP3B TOX3 TP53 TP73 TPH1 TPO TPRG1 TRA2B TRIM24 TRIM45 TRIO TRIP4 TRNT1 TRO TROAP TRPM3 TRPM4 TRPM8 TSHZ3 TSKS TSKU TSPAN2 TSPYL5 TTBK1 TTC3 TTC39A TTLL2 TTN TUBA3C TUBGCP6 TUSC3 U2AF1 UBN2 UBP1 UBR3 UNC45B UNC5B UPF1 UQCC1 USB1 USP11 USP24 USP34 USP48 USP9X UTS2 VARS1 VARS2 VCAN VIPR1 VLDLR VPS13B VPS13C VPS26B VPS72 VRK3 WAC WAPL WDR35 WDR64 WDR87 WEE1 WEE2 WIPF1 WNK3 WNK4 WRN WSCD1 WSCD2 WT1 XIRP1 XIRP2 XKR4 YEATS2 ZBED4 ZBTB33 ZBTB7B ZDHHC11 ZFC3H1 ZFHX3 ZFHX4 ZFP42 ZMYND10 ZNF133 ZNF197 ZNF213 ZNF229 ZNF254 ZNF260 ZNF275 ZNF460 ZNF462 ZNF473 ZNF502 ZNF518B ZNF548 ZNF616 ZNF638 ZNF646 ZNF648 ZNF677 ZNF687 ZNF689 ZNF721 ZNF875 ZNF99 ZPBP ZSCAN21 ZSCAN5A ZYG11A

Column: 12859_2020_3860_MOESM3_ESM.csv--SYMBOL
Caption: the initial table of variants we removed 6,460 mutations falling outside of gene bodies; 8,**3**  Additional file 3: Table S5. TCGA-LAML truth set
Genes (1197): ABCA10 ABCA4 ABCB11 ABCC11 ABCF1 ABCG4 ABL1 ACAN ACSM2A ACSS3 ACTA2 ACTL7A ACVR2B ADAM19 ADAMTS1 ADAMTS16 ADAMTS17 ADAMTS9 ADAMTSL1 ADCY10 ADCY3 ADCY5 ADGRA3 ADGRB1 ADGRF4 ADGRG4 ADGRG7 ADGRV1 ADNP ADSS2 AFDN AFF2 AFF4 AGBL1 AGBL2 AGER AGXT2 AIFM1 AIFM2 AIRE AK8 AK9 AKAP13 AKR1C8 AKR7A2 ALDH16A1 ALDH1A3 ALG13 ALG6 ALMS1 ALOX5 ALPK3 AMER2 AMOT ANG ANK2 ANK3 ANKRD12 ANKRD13A ANKRD24 ANKRD26 ANKRD55 ANO3 AP1G2 AP1M1 AP3S2 APBA2 APOB AQP5 ARAP2 ARC ARF1 ARFGEF2 ARHGAP40 ARHGEF1 ARHGEF10L ARHGEF19 ARHGEF2 ARHGEF28 ARHGEF5 ARID1A ARL3 ARMC3 ASB15 ASIC1 ASPNAT ASTE1 ASXL1 ASXL3 ATG14 ATG16L1 ATOSA ATP10B ATP11B ATP11C ATP2B2 ATP2B3 ATP2C1 ATP6V1C1 ATRNL1 AURKC B4GALNT3 B4GALT3 BAAT BABAM1 BACH1 BAGE4 BAIAP2L1 BBS12 BBS7 BCAN BCAR3 BCLAF1 BCO1 BECN1 BICRAL BLZF1 BMP5 BMPER BMS1 BNC2 BOC BPIFB2 BRCC3 BRINP1 BRINP3 BRMS1 BRPF1 BRS3 BSN BTBD16 BTD BUB1 C2 C5 C9orf43 C9orf78 CACNA1B CACNA1E CACNA2D3 CACNA2D4 CACNG1 CACNG2 CACNG4 CADM2 CADM3 CADPS CALB2 CAMK4 CAMKMT CAMKV CAMSAP1 CAND1 CAPRIN2 CASP10 CBL CCBE1 CCDC186 CCDC24 CCDC32 CCDC33 CCDC60 CCL11 CCL16 CCL21 CCZ1 CD1B CD320 CD70 CD74 CDC42 CDH16 CDH23 CDH4 CDH7 CDK11A CDON CEBPA CEBPE CECR2 CELSR3 CENPF CENPN CEP290 CFAP20DC CFAP300 CFAP46 CFAP54 CFLAR CHD4 CHIT1 CHRNB2 CHST6 CIART CIC CILP2 CIMIP2A CKAP4 CLCN1 CLCN6 CLDN11 CLDN14 CLDN18 CLPX CMYA5 CNGA3 CNOT6L CNTLN CNTN5 CNTN6 CNTNAP4 CNTNAP5 COL11A2 COL12A1 COL16A1 COL19A1 COL25A1 COL27A1 COL2A1 COL5A3 COL7A1 CORIN COX10 CPNE3 CRB1 CRISPLD1 CRISPLD2 CROCC CSF3R CSH2 CSMD1 CSMD3 CSRNP1 CSRNP2 CTCF CTNNA2 CTNNA3 CTSG CUEDC1 CUL1 CUL9 CXorf58 CYBRD1 CYLC1 CYP26A1 CYP2F1 CYP4A22 CYP4F12 DAAM2 DAG1 DAGLA DAGLB DAXX DAZAP2 DBX2 DCAF1 DCAF6 DCAF8 DCDC1 DCHS2 DCLK1 DCSTAMP DCT DCTD DCTN1 DDHD1 DDR2 DDX1 DDX11 DDX23 DDX41 DESI1 DEUP1 DHTKD1 DHX32 DHX34 DIAPH2 DIO2 DIPK1A DIS3 DLC1 DLD DMD DMRT3 DNAH11 DNAH5 DNAH9 DNAI1 DNAJA3 DNAJC7 DNMT3A DNMT3B DOCK1 DOCK10 DOCK2 DOCK4 DOCK5 DOP1B DOT1L DPP3 DRD2 DSCAM DSCAML1 DSG2 DST DUOX1 DUOXA2 DUSP1 DUSP26 DUXA DYNC1H1 DYNC2H1 DYNLT2 DYRK4 DYSF E2F8 ECM2 EDC4 EDIL3 EED EFCAB6 EGFL8 EGFLAM EGFR EGLN2 EHD2 EHHADH ELAVL4 ELF1 ELF4 ELMOD1 ELOA2 ENC1 ENPEP EPAS1 EPB41L5 EPGN EPHA10 EPHA2 EPHA3 EPHA7 EPHA8 EPPK1 ESCO2 ESM1 ETF1 ETFRF1 ETV3 ETV6 EVA1A EWSR1 EXD1 EYA4 EZH2 EZR FAM171A1 FAM193A FAM47A FAM47B FANCC FANCM FASTKD3 FAT1 FAT3 FBN1 FBN2 FBXL7 FBXO30 FCGBP FCHSD1 FFAR1 FGL2 FILIP1 FKBP11 FKBP8 FLG FLRT1 FLRT2 FLT1 FLT3 FN1 FPR1 FREM2 FRMPD3 FRYL FZD1 G6PC1 GABRA4 GABRB1 GABRG2 GABRR1 GALNT17 GALNT18 GALNT7 GALNTL6 GANC GAS7 GATA2 GATAD2B GBP1 GBP4 GBP7 GCM2 GDF5 GDPD4 GDPD5 GEMIN4 GJA4 GJB3 GLIS3 GLRA1 GNA15 GNAI2 GNB1 GNPTAB GOLM2 GPATCH8 GPM6A GPR101 GPR183 GPR6 GPR78 GPR88 GPRC5B GPRC6A GPX2 GRB10 GREB1 GREM2 GRID1 GRIK2 GRIK3 GRIK4 GRK2 GRM3 GRWD1 GSTCD GSTK1 GTF3A GUCA2A GUCY2D GXYLT1 GYG2 GZMB H3-4 H3C4 HADH HAO1 HCFC1 HCLS1 HCN1 HDAC2 HDAC3 HDGF HEATR4 HECW1 HELZ HERC1 HERC2 HIVEP1 HIVEP2 HJURP HK1 HLA-B HLA-DRB1 HMCN1 HPS5 HSD17B1 HSD3B1 HSPA4 HSPG2 HTR5A HYAL4 IDH1 IDH2 IFT56 IGSF21 IGSF5 IGSF9B IKZF3 IKZF4 IL36R ILDR1 ILRUN IMMP2L IMPG2 INKA2 INPP4B INS-IGF2 INTS13 IPO7 IQCN ISLR ITGA10 ITGA8 ITGAX ITGB5 ITIH2 ITPR3 JAK2 JAK3 JMJD1C KALRN KANSL1 KANSL1L KAT2B KAT6B KATNAL2 KCNA1 KCNA3 KCNA4 KCNA5 KCNE3 KCNH2 KCNJ6 KCNK9 KCNQ2 KCNQ3 KCNT1 KCNT2 KCNU1 KDM1A KDM2B KDM3B KDM6A KDM8 KDR KHDRBS3 KIAA1217 KIAA1549L KIF1C KIT KLF15 KLHDC3 KLHDC7A KLHL12 KLHL2 KLHL29 KLHL4 KLHL5 KLK7 KLRK1 KMT2C KMT2D KNL1 KRAS KRT13 KRT19 KRT2 KRT27 KRT37 KRT75 KRT77 KRT79 KRTAP10-8 KRTAP24-1 KRTAP4-2 LAMA3 LAMA5 LAMC1 LARS1 LAS1L LCE1B LDLRAD3 LEO1 LGTN LIAT1 LNX1 LPO LRCH3 LRFN3 LRIF1 LRIG3 LRIT1 LRP1B LRP5 LRRC15 LRRC4 LRRC40 LRRC43 LRRC58 LRRFIP1 LRRN2 LRRTM2 LRWD1 LTA4H LTBP3 LUZP2 MAEL MAGEL2 MAGI3 MAL MAP2 MAP6 MAP7D2 MAPK1 MAPK9 MAPKBP1 MAT1A MAU2 MBTPS1 MCHR2 MCM10 MDM2 MEA1 MECR MED12 MED14 MED21 MED24 MEFV MEGF11 MEGF8 MEPE METTL3 MEX3B MEX3C MFN1 MGAM MGAT4C MICAL2 MICALL1 MINPP1 MKX MMP25 MPDZ MPL MPND MRE11 MSH6 MSR1 MSRB1 MST1 MST1R MT-ATP6 MT-CO1 MT-CO3 MT-CYB MT-ND1 MT-ND2 MT-ND4 MT-ND5 MTA2 MTCL1 MTCL3 MTMR8 MTUS1 MTUS2 MUC16 MUC17 MUC5B MXRA5 MYB MYBPH MYBPHL MYCL MYEOV MYF5 MYF6 MYH14 MYH15 MYH4 MYH6 MYLK MYO16 MYO1F MYO3A MYO5B MYOC MYOM3 N4BP1 NAA15 NAE1 NALCN NALF1 NANOS2 NAV1 NAV2 NBAS NCAPG NCCRP1 NCOA7 NCR1 NEB NEFH NELL1 NEMF NEURL4 NF1 NHLRC2 NID2 NIPSNAP1 NKRF NLRC4 NLRP8 NME9 NMNAT2 NMUR2 NOMO2 NONO NOTCH2 NPC1 NPM1 NPM2 NR2E1 NRAP NRAS NRF1 NRXN1 NRXN3 NTSR2 NUGGC NUP93 NWD2 NXF2B NYX OIT3 OLFML3 OPN5 OPRM1 OR11H12 OR13H1 OR1C1 OR1J2 OR2AG1 OR2M2 OR2M3 OR2T10 OR2Y1 OR3A2 OR4B1 OR4C15 OR4C6 OR4Q3 OR51A7 OR51S1 OR52D1 OR52E8 OR5AR1 OR5AS1 OR6B2 OR7D4 OR8B12 ORAI1 OXA1L P2RY2 PA2G4 PABPC3 PARP14 PARP2 PARP4 PAX3 PC PCDH1 PCDH11X PCDH15 PCDH19 PCDHA1 PCDHA13 PCDHA6 PCDHA8 PCDHB11 PCDHB12 PCDHB3 PCDHB6 PCDHB9 PCDHGA2 PCDHGA9 PCDHGC4 PCSK5 PDC PDCD2L PDE6A PDGFRA PDGFRB PDS5B PEAR1 PGM3 PHF6 PHIP PHLPP1 PI4KA PIK3CB PIP4P2 PKD1L2 PKD1L3 PKHD1 PKHD1L1 PKIB PKNOX1 PLA2G2D PLA2G4D PLCE1 PLCH2 PLEC PLEKHH1 PLIN1 PLPP1 PLPPR1 PLPPR4 PLXNA4 PMPCB POC1A POLDIP3 POLE2 POSTN POU6F1 POU6F2 PPP1R3A PPP1R9A PPP4R3A PRAMEF11 PRAMEF2 PRDM16 PRDM9 PRELP PRF1 PRICKLE2 PRKCG PRKD1 PRP4K PRPF3 PRPF8 PRR13 PRR23E PRSS3 PRSS35 PRUNE2 PRX PSD3 PSG9 PSME4 PTCH1 PTPN11 PTPN14 PTPRD PTPRE PTPRJ PTPRN PTPRN2 PTPRT PUS1 QRICH2 R3HDM1 RAB11FIP1 RAB15 RAB17 RAB36 RAD21 RALGAPA2 RAP1B RAP1GDS1 RAPGEF2 RASSF7 RAVER2 RBBP4 RBFOX2 RBKS RBM41 RBM44 RBMS1 RBMX RCC2 REC114 RELN RERE RET RFC1 RFX3 RGL1 RGS8 RHBDF2 RIBC2 RIF1 RIMS1 RIN1 RIN2 RIPOR1 RIPPLY1 RIT1 RNASE9 RNF213 ROBO2 RP1 RP1L1 RPL27A RPL9 RPS3A RPS6KA6 RREB1 RSRC2 RTL9 RTN4RL1 RUBCNL RUFY1 RUNX1 RUNX1T1 RXFP1 RYR1 RYR3 SACS SALL1 SAP130 SBSPON SCAF8 SCAND3 SCARA3 SCARA5 SCEL SCIN SCML2 SCN1A SCN3A SCRIB SCTR SCUBE2 SCUBE3 SDK1 SDK2 SECISBP2L SEL1L2 SEMA3A SEMA6D SEMA7A SENP7 SEPTIN14 SERPINA12 SERPINA9 SERPINB12 SERPINB4 SETBP1 SF3B1 SFXN2 SH2B3 SH3BP4 SH3TC2 SHANK1 SHQ1 SHROOM2 SI SIDT2 SIGLEC1 SIMC1 SKOR1 SLAMF7 SLC12A1 SLC12A3 SLC13A1 SLC16A14 SLC17A3 SLC17A7 SLC18A1 SLC18A2 SLC1A1 SLC24A3 SLC24A4 SLC25A35 SLC26A3 SLC27A3 SLC2A9 SLC37A2 SLC38A12 SLC38A6 SLC39A5 SLC45A2 SLC4A3 SLC6A20 SLC7A13 SLC7A7 SLCO3A1 SLCO5A1 SLCO6A1 SLFNL1 SLITRK1 SLPI SLTM SMAD9 SMARCA2 SMARCC2 SMC1A SMC3 SMC5 SMCHD1 SMG1 SMOC2 SNCAIP SNRNP200 SORBS2 SORCS3 SOS1 SPAM1 SPATA21 SPDEF SPDYA SPEG SPEN SPHKAP SPRR4 SPTB SPTBN5 SPTLC2 SRPX SRRM1 SSC4D SSTR4 ST8SIA2 ST8SIA4 STAG2 STC2 STEAP1 STK32A STK36 STK39 STOX2 STRIP2 STRN STT3B STX3 SUDS3 SUGCT SULF1 SULT1B1 SUPT20H SUSD5 SUZ12 SV2A SYNE4 SYNGAP1 SYNGR4 SYNJ1 SYNPO2 SYPL2 SYT1 SYT15 SYT17 SYTL5 TACC2 TANC2 TAS1R1 TASOR2 TBC1D2 TBC1D32 TBC1D8B TBX18 TCAF1 TCEAL1 TCEAL3 TCEAL6 TCEANC TCERG1L TCL1A TDRD10 TEK TEKT4 TET1 TET2 TFDP3 TGFBI TGM5 THOC5 THRAP3 THRB TJAP1 TJP1 TJP3 TKTL1 TLCD3B TLE6 TM6SF1 TM9SF4 TMCO5A TMEM132C TMEM151B TMEM169 TMEM198 TMEM200A TMEM205 TMEM268 TMEM47 TMPRSS13 TMPRSS15 TMTC4 TNC TNNC2 TNR TNRC18 TONSL TOP3B TOX3 TP53 TP73 TPH1 TPO TPRG1 TRA2B TRIM24 TRIM45 TRIO TRIP4 TRNT1 TRO TROAP TRPM3 TRPM4 TRPM8 TSHZ3 TSKS TSKU TSPAN2 TSPYL5 TTBK1 TTC3 TTC39A TTLL2 TTN TUBA3C TUBGCP6 TUSC3 U2AF1 UBN2 UBP1 UBR3 UNC45B UNC5B UPF1 UQCC1 USB1 USP11 USP24 USP34 USP48 USP9X UTS2 VARS1 VARS2 VCAN VIPR1 VLDLR VPS13B VPS13C VPS26B VPS72 VRK3 WAC WAPL WDR35 WDR64 WDR87 WEE1 WEE2 WIPF1 WNK3 WNK4 WRN WSCD1 WSCD2 WT1 XIRP1 XIRP2 XKR4 YEATS2 ZBED4 ZBTB33 ZBTB7B ZDHHC11 ZFC3H1 ZFHX3 ZFHX4 ZFP42 ZMYND10 ZNF133 ZNF197 ZNF213 ZNF229 ZNF254 ZNF260 ZNF275 ZNF460 ZNF462 ZNF473 ZNF502 ZNF518B ZNF548 ZNF616 ZNF638 ZNF646 ZNF648 ZNF677 ZNF687 ZNF689 ZNF721 ZNF875 ZNF99 ZPBP ZSCAN21 ZSCAN5A ZYG11A
